Paper: PMC9896486
Gene lists read by software from the paper's tables and supplementary files (Rummagene). Names were converted to human gene symbols, whatever the organism studied; row order is not kept.

Column: glycl_manuscipt_hmg_supplementary_file_2_ddac232.docx-0-Gene
Caption: Click here for additional data file
Genes (6): MAPK8IP3, TLX2, TFAP2E, CPT1A, KCNAB2, TENT5B

Column: glycl_manuscipt_hmg_supplementary_file_2_ddac232.docx-1-Gene; glycl_manuscipt_hmg_supplementary_file_2_ddac232.docx-2-Gene
Caption: Click here for additional data file
Genes (5): MAPK8IP3, TENT5B, KCNAB2, TFAP2E, TLX2

Column: ddac232.nxml--Gene
Caption: of the differentially expressed CpG sites with the largest effect sizes are presented in **Table 1**  Top most significant differentially methylated probes with a Log2FC ~ 2 and a >20% mean change between treatment and control at 4 hCPT1AFAM46BKCNAB2TLX2ERN1CROCCLOC100130776;AGAP2C17orf56NACC1FZD2ITPK1ABRBAIAP2SCRIBGRM2ZFHX3TFAP2EPRKCQRCOR1SYT7TACSTD2ACRCIGSF9BRUNDC2CCACNA1H
Genes (23): CROCC, FZD2, TENT5B, ZFHX3, PRKCQ, NACC1, TLX2, CACNA1H, SCRIB, BAIAP2, TACSTD2, SYT7, CPT1A, GCNA, GRM2, TEPSIN, IGSF9B, ABR, KCNAB2, ITPK1, RCOR1, TFAP2E, ERN1

Column: glycl_manuscript_hmg_supplementary_1_revison2_ddac232.docx-0-Gene
Caption: a significant decrease in percentage growth was observed at 48 h (P = 0.03) (**Supplementary Material, Fig. S1A and B**)  Click here for additional data file
Genes (13): FMN2, SLC33A2, ELP1, TBC1D16, NDUFV1, HECW1, CHGA, OLFML2B, LMTK2, CAPS2, SMAD6, TFDP1, ESRP2

Column: glycl_manuscript_hmg_supplementary_1_revison2_ddac232.docx-2-Unnamed_9
Caption: a significant decrease in percentage growth was observed at 48 h (P = 0.03) (**Supplementary Material, Fig. S1A and B**)  Click here for additional data file
Genes (18): BLK, EFNB1, FBXO6, FGFR2, HDAC4, UBE4B, FHL1, BAHCC1, MZF1, CILK1, NT5DC1, CNPY3, EIF4E3, EPHA6, SAP30L, TAMALIN, NECTIN3, NCAPH

Column: glycl_manuscript_hmg_supplementary_1_revison2_ddac232.docx-3-Gene
Caption: a significant decrease in percentage growth was observed at 48 h (P = 0.03) (**Supplementary Material, Fig. S1A and B**)  Click here for additional data file
Genes (13): ARHGAP11A, FAM110A, ERC2, IQCE, CENPU, PHAF1, SLC7A2, PELI2, OCRL, LARS1, RBM26, HADH, RASA3

Column: glycl_manuscript_hmg_supplementary_1_revison2_ddac232.docx-6-Gene
Caption: a significant decrease in percentage growth was observed at 48 h (P = 0.03) (**Supplementary Material, Fig. S1A and B**)  Click here for additional data file
Genes (114): COA3, EFNB2, WDR6, ACKR3, GRIK5, PRKG1, CYP3A5, COL20A1, MAEL, B3GALT6, ANKDD1B, C1S, ZNF532, GATM, MYH11, RPL3L, PPP2R3A, CD1D, IL12RB2, DHFR2, DOK7, SYBU, WDR97, RPL36AL, PRB3, PTGER3, RRH, SLC6A13, FER1L5, CFAP100, SNORC, AVIL, ITGA10, TRARG1, PIP5K1B, NPAS4, COL4A4, TEX29, DEPTOR, STYK1, CRYBB1, PDE6G, SYNPO2, GARIN1A, CYP27A1, DPYS, TNN, CLDN12, GIMAP7, ACOT12, ABCC6, HNRNPH2, TMEM236, MSANTD1, FGF2, CCR7, APOL1, C11orf65, KCNH8, TNFSF13B, SAMD9, SLC35D2, CD40LG, TMEM186, YPEL2, H3-4, PM20D1, SLC4A9, PRB1, CFAP161, CDH26, GZMA, GIMAP4, COL8A1, PRRT1B, CD2, JCAD, ZNF843, SPATA31G1, NXPH3, PHTF1, TUBB6, DCC, C9orf43, SPRY4, KCNJ10, TNFSF10, SLC22A1, ALPK3, RSPH9, HAVCR2, LHFPL4, HSPA8, KCND3, SPTBN5, ACSBG1, TEX48, GMPR, FUT6, CHRNA9, DMGDH, NME9, FBXL22, SLC22A14, NLRC4, LOC102724971, HHLA2, AP3B2, FOXR1, GPR174, SMIM33, LRRN2, GRAMD2A, MYO18B

Column: glycl_manuscript_hmg_supplementary_1_revison2_ddac232.docx-9-Gene
Caption: a significant decrease in percentage growth was observed at 48 h (P = 0.03) (**Supplementary Material, Fig. S1A and B**)  Click here for additional data file
Genes (78): H3-4, NRP1, CD4, ZBTB16, CREB5, PARD3B, NALF1, S100P, CTSW, CTSO, FBXO39, STXBP6, CTSS, CFAP47, MAP1A, TRIB1, S100A4, FAM110B, ACSL5, KCNJ4, CACNA1E, GPR162, GPA33, SERPINE1, CARD6, KRT1, H1-6, GPR158, RAB27B, CHODL, CSTA, SLC32A1, SYNPO2, BNIP3, CDKN1A, TAFA1, SGCD, FRK, RAG1, TFEC, HBEGF, IL31RA, ADM, GZMA, NRIP1, PFKFB4, RGS16, KCNK17, MTUS2, LHFPL6, ZNF469, MAL, H2BC1, PLCH1, UCP1, ADGRG1, DPP6, TNF, CPED1, KIT, NEBL, TNS3, CD5L, CD93, GABRG3, SEMA3B, CFAP97D2, CTTN, DMBT1, ARC, TRARG1, FGF22, LGMN, GLDN, ZG16B, NELL1, SPOCK1, NOTCH3

Column: glycl_manuscript_hmg_supplementary_1_revison2_ddac232.docx-10-Gene_name
Caption: a significant decrease in percentage growth was observed at 48 h (P = 0.03) (**Supplementary Material, Fig. S1A and B**)  Click here for additional data file
Genes (66): RIPK4, PRKG1, ALPK3, C5orf24, RAC2, DCC, TTC23, USP16, SNN, S1PR1, RB1, GCNT4, BCCIP, PDE6G, CD93, MYH11, MYL12A, DTX3L, SH3GL3, H3-4, KCND3, DHFR2, STXBP6, MED1, IKZF1, SAXO1, MSANTD1, PM20D1, RSPH9, FAM194C, EFNB2, SPNS2, C9orf43, SPIRE2, DLEU7, PTGER3, AP3B2, PSD4, NECAB3, TPK1, SPTBN5, AGAP2, KNL1, FASTKD2, AVIL, C5orf22, SYBU, CABLES2, ACP4, TMX1, PHTF1, PARP9, LYRM2, IQCN, DNHD1, MRPL43, CNNM2, CPSF6, COA3, COL20A1, FOXR1, NRM, CREBRF, LIMA1, ITGA10, PRAME

Column: glycl_manuscript_hmg_supplementary_1_revison2_ddac232.docx-11-Gene_name
Caption: a significant decrease in percentage growth was observed at 48 h (P = 0.03) (**Supplementary Material, Fig. S1A and B**)  Click here for additional data file
Genes (77): RGS16, PTPRT, SEC31B, TRIP13, PSMB3, RPL23, ANKDD1A, PDE3A, CELSR3, ARHGAP40, NQO1, KIF1C, ADGB, GAB2, CTNNA3, CTNND1, ZNF142, GTPBP3, FRK, KCND2, ZNF232, ADGRA3, SLC17A5, TMPRSS13, AGBL4, NRP1, TSPAN31, CD93, CTSG, OPALIN, HAGHL, FAM194C, ABCA4, ANXA4, GCNA, MYH11, HOXA13, CCDC178, TBCD, WNK2, CREB5, RTCB, ARHGAP23, ONECUT2, NMNAT3, ACER1, NHP2, SLIT3, BCLAF3, SNRNP25, HCN4, AAAS, ATP5MJ, RRP1B, MEIS1, DNAJC11, LIMA1, EPHA3, ASF1B, IL16, EIF3A, CMPK1, SCUBE2, CIMAP2, FLVCR1, WDR46, THOP1, ZNF226, IMPDH2, MAP7, TOP3A, GRB10, CELF4, RNH1, ZNF101, KIAA1217, SNRPA1
